Source: Rummagene, which extracts columns of genes from supplementary tables. Genes are given as human symbols even where the study used another organism, and not in the table's order.

Genes (7): H1-0 H1-1 H1-10 H1-2 H1-3 H1-4 H1-5
Column: biomolecules-14-01221.nxml-Table_2-Subtype

Paper: PMC11506705
